Paper: PMC13602571
Source: Rummagene, which extracts columns of genes from supplementary tables. Genes are given as human symbols even where the study used another organism, and not in the table's order.

Column: v1.xml-Table_4-Item
Genes (7): KRT1, KRT10, KRT3, KRT4, KRT5, KRT7, KRT9
